Source: Rummagene, which extracts columns of genes from supplementary tables. Genes are given as human symbols even where the study used another organism, and not in the table's order.

Genes (14): BCL3, CHD2, ELK1, EZH2, MEF2A, MXI1, NR2C2, RFX5, SP1, SRF, STAT1, TBL1XR1, USF2, YY1
Column: 12864_2018_Article_5278.nxml--GM12878_rich_factor
Caption: TF or HM as the single predictor. The prediction accuracies were shown in Table **5**  The prediction accuracies of gene expression level for 66 factors in two cell lines (Acc values)STAT5RAD21H3k27me3NRSFH4k20me1CREB1SMC3CFOSCEBPBH3k9me3ZBTB33NFYASTAT1ATF3CorestEZH2NFE2TR4JUNDMAFKPOL3ZNF274

Genes (22): BCLAF1, BHLHE40, CHD1, CREB1, CTCF, ELF1, H2AZ1, MAZ, NFYB, NRF1, PML, RAD21, SIX5, SMC3, SPI1, TAF1, TBP, USF1, ZBTB33, ZNF143, ZNF274, ZNF384
Column: 12864_2018_Article_5278.nxml--Unnamed_3

Genes (13): ATF3, CEBPB, E2F4, EGR1, ETS1, GABPA, JUND, MAFK, MAX, NFE2, NFYA, RCOR1, REST
Column: 12864_2018_Article_5278.nxml--Unnamed_6

Genes (12): BHLHE40, CHD2, EGR1, ELF1, MAX, MAZ, PML, SP1, TAF1, TBP, YY1, ZNF384
Column: 12864_2018_Article_5278.nxml--TF_HM

Genes (19): BCL3, BCLAF1, CHD1, CTCF, E2F4, ELK1, ETS1, GABPA, MEF2A, NFYB, NRF1, RFX5, SIX5, SPI1, SRF, TBL1XR1, USF1, USF2, ZNF143
Column: 12864_2018_Article_5278.nxml--TF_HM_1

Genes (15): ATF3, CEBPB, CREB1, EZH2, JUND, MAFK, NFE2, NFYA, NR2C2, RAD21, REST, SMC3, STAT1, ZBTB33, ZNF274
Column: 12864_2018_Article_5278.nxml--TF_HM_2

Paper: PMC6311957
